Paper: PMC4915827
Gene lists read by software from the paper's tables and supplementary files (Rummagene). Names were converted to human gene symbols, whatever the organism studied; row order is not kept.

Column: v1.xml-Table_1-Gene_name
Genes (22): TUBA1A, SCN1A, KCNA1, CPAP, DCC, CHRNA4, ASPM, ROBO3, PAFAH1B1, CACNA1A, DCX, STIL, CDK5RAP2, SCN2A, KCNQ2, KCNQ3, SCN1B, CHRNA2, KCNMA1, MCPH1, CHRNB2, GABRA1
